Paper: PMC7699753
Source: Rummagene, which extracts columns of genes from supplementary tables. Genes are given as human symbols even where the study used another organism, and not in the table's order.

Column: life-10-00296.nxml--Location
Caption: review, 20 supernumerary subunits for which clinical mutations have been identified are described (see **Table 1**)  Clinical missense mutations in supernumerary subunits and their surface contacts. IMS: intermembrane spaceN-moduleNDUFV3Q-moduleNDUFS6NDUFA9ND1- moduleNDUFA3NDUFA13LYR proteinsNDUFB9IMS proteinsNDUFA8NDUFB10ND2-moduleNDUFC2ND4-moduleNDUFB11ND5-moduleNDUFB6NDUFB8
Genes (12): NDUFA13, NDUFA3, NDUFA8, NDUFA9, NDUFB10, NDUFB11, NDUFB6, NDUFB8, NDUFB9, NDUFC2, NDUFS6, NDUFV3
